Source: Rummagene, which extracts columns of genes from supplementary tables. Genes are given as human symbols even where the study used another organism, and not in the table's order.

Genes (7): RSAD2 RXYLT1 ZIC4 ILDR2 HELZ2 SPATS2 LGALS3BP
Column: main.nxml--Gene
Caption: 20,000 genes, 8 revealed suggestive association with T2D-ESKD at P < 1 × 10−4 (**Table 5**)  Top associations of gene-based analyses in baseline or APOL1-negative modelsncase/controlTMEM5SPATS2ZIC4HELZ2ILDR2LGALS3BPRSAD2

Genes (6): PRX GRM8 OTUD7B RREB1 DLGAP5 IFITM3
Column: mmc5.docx-0-Unnamed_1
Caption: Table S5Top T2D-ESKD associations in meta-analysis after removing APOL1 renal-risk genotype carriers in both cases and controls

Genes (6): PEX6 DLGAP5 PLEKHN1 IFITM3 PRX RAD51AP2
Column: mmc3.docx-0-Associated_region
Caption: Table S3GTEx results of top associations (P < 1 × 10−4)

Genes (14): IFITM1 GNMT CNPY3 IFITM3 PRX GEN1 VSNL1 LGALS3 PEX39 SERTAD3 IFITM2 RAD51AP2 PEX6 SMC6
Column: mmc3.docx-0-Target_Gene
Caption: Table S3GTEx results of top associations (P < 1 × 10−4)

Genes (12): PEX6 DLGAP5 RAD51AP2 RREB1 IER2 PRX IFITM3 APOL1 OTUD7B NADK GRM8 PLEKHN1
Column: mmc6.docx-0-Unnamed_0
Caption: Table S6Gene-based analysis results for T2D-ESKD associated loci in single-variant association analysis

Genes (7): PLEKHN1 PRX GRM8 RREB1 RAD51AP2 NADK PEX6
Column: mmc4.docx-0-Unnamed_1
Caption: Table S4Results of top associations from baseline model in APOL1-negative model

Paper: PMC6035163
